Gene lists read by software from the paper's tables and supplementary files (Rummagene). Names were converted to human gene symbols, whatever the organism studied; row order is not kept.

Genes (8): COLEC12, DHX58, IFIH1, MARCO, SCARA5, TLR7, TLR8, TLR9
Column: biology-04-00460.nxml--Pattern_Recognition_Receptor
Caption: recognition or downstream signaling activation for each PRR described within the present review and **Table 1**  Currently validated nucleic acid sensing pattern recognition receptors (PRRs) in model fish species. Eight model fish species are listed along the top row of the table; the PRR families and specific PRRs are listed along the left column. The validation criteria required the receptor to be amplified from tissue or a cell line at the transcript level at least, unless otherwise noted, in a peer-reviewed journal; the article containing this evidence is cited in the table. Sequences identified only through bioinformatic searches were not included. A cross bar indicates that the PRR has not yet been identified in that particular fish species. Abbreviations: Toll-like receptors (TLRs), RIG-I-like receptors (RLRs), Class A scavenger receptors (SRAs), Cytosolic DNA sensors (CDS)TLRsTLR7TLR8TLR9TLR13TLR21TLR22RLRsMDA5LGP2SRAsSCARA4SCARA5MARCOCDS

Paper: PMC4588145
